Paper: PMC6830756
Source: Rummagene, which extracts columns of genes from supplementary tables. Genes are given as human symbols even where the study used another organism, and not in the table's order.

Column: pone.0224568.s002.xlsx-RNA-Unnamed_1; pone.0224568.s002.xlsx-RNA-Unnamed_4; pone.0224568.s002.xlsx-RNA-Unnamed_7; pone.0224568.s001.xlsx-DNA-Unnamed_1; pone.0224568.s001.xlsx-DNA-Unnamed_4; and 7 more
Caption: Raw data of hIL10 gene transcription from each sample and group (control non-treated, day 1 and day 10) are presented.Tissue levels of RNA are expressed as copy number per cell according to normalized values of an average mammalian cell (20 pg of RNA). Data from pig samples shown correspond to different liver areas: RL (right lateral), RM (right medial), LM (left medial), LL (left lateral). 1 means proximal and 2 means distal. NA: non detected.(XLSX)  Click here for additional data file
Genes (5): CNBP, DLL1, DMPK, IL1A, IL2
